Paper: PMC9214958
Gene lists read by software from the paper's tables and supplementary files (Rummagene). Names were converted to human gene symbols, whatever the organism studied; row order is not kept.

Column: fmolb-09-847505.nxml--Collagens
Caption: contrast, both adipose and tumor-seeded MDA-MB-231-LKB1 scaffolds had repression of matrix proteins (Figure 2A; **Table 1**)  ECM proteins altered with seeding of LKB1 on tumor and adipose scaffoldProteinCOL1A1COL1A2COL3A1COL4A1COL5A2COL6A1COL6A2COL6A3COL11A1COL12A1ECM glycoproteinsDPTFBN1FGBFGGFN1IGFBP4LTBP1MFAP2POSTNTGFBITHBS1TNCVTNECM regulatorsCTSDPLGPLOD1SERPINH1TGM2ECM-affiliated proteinsANXA1ANXA2ANXA3ANXA5ANXA6ANXA7LGALS1LGALS3Secreted factorsHCFC1S100A10S100A11S100A4S100A6
Genes (41): CTSD COL1A1 TGM2 HCFC1 VTN COL6A3 SERPINH1 ANXA2 FN1 COL5A2 PLOD1 FGG ANXA7 MFAP2 S100A11 FGB COL1A2 COL4A1 FBN1 S100A4 ANXA3 TNC ANXA5 TGFBI COL12A1 DPT LGALS3 ANXA1 IGFBP4 ANXA6 COL6A1 S100A10 LGALS1 S100A6 COL11A1 THBS1 LTBP1 COL6A2 POSTN COL3A1 PLG
